Paper: PMC10688975
Gene lists read by software from the paper's tables and supplementary files (Rummagene). Names were converted to human gene symbols, whatever the organism studied; row order is not kept.

Column: jci-133-173715-s155.xlsx-Figure_1B-Probe_ID; jci-133-173715-s155.xlsx-TcGSA-GENE_MEMBERSHIP-Unnamed_12
Caption: Supporting data values
Genes (19): IFIT1, PLCG1, UBE2L6, STAT1, UBE2N, IRF3, OASL, ISG15, OAS1, KPNB1, HERC5, OAS3, RNASEL, OAS2, UBA52, EIF2AK2, JAK1, TRIM25, MX1

Column: jci-133-173715-s155.xlsx-Figure_1C-Unnamed_0
Caption: Supporting data values
Genes (59): CUL1, IL6R, OAS2, IL1RN, NKG7, CX3CR1, DTX3L, DNAJA2, ERN1, CCR1, RSAD2, MAP2K7, NCR3, ISG15, CD69, ARRB2, C3AR1, TRIM22, IFI6, YWHAQ, MX1, BST2, PRF1, EIF2AK2, MLC1, CCR5, IFI44, OAS3, MAP3K7, TRIM5, HERC5, SCARB2, XBP1, IFIH1, DHX58, TNFRSF17, IRF9, PTGER2, PARP9, IL1R2, GZMH, MT2A, FASLG, IFIT1, IL2RG, GNLY, CD8A, IFIT2, DDAH2, ZBP1, IFI27, GZMA, HCST, APOBEC3G, STAT1, OAS1, XAF1, CD81, IFI16

Column: jci-133-173715-s155.xlsx-GAMM-Model_1-gene_ID; jci-133-173715-s155.xlsx-GAMM-Model_1-gene_ID_1; jci-133-173715-s155.xlsx-GAMM-Model_1-gene_ID_2; jci-133-173715-s155.xlsx-GAMM-Model_2-gene_ID; jci-133-173715-s155.xlsx-GAMM-Model_2-gene_ID_1; and 8 more
Caption: Supporting data values
Genes (755): ISG15, LTC4S, PDHB, RAB7A, PLIN4, PSMB10, FOXP3, GUCY1B1, IFIT1, CXCL6, CD40, CCL27, LAMP1, TNFRSF17, CTSL, TRAF2, IFNK, OS9, MS4A7, JAK3, MTOR, CALM1, ADGRE5, KLRC1, C2, SMAD5, IL27, SCARB2, FCRL2, DDIT3, NLRC4, IL1RAPL2, AP1S2, LAT, SDHA, MAPK8, AP1M1, ACKR2, ITLN1, C3, TXN, ACVR1, LAMP2, RASGRP1, NFAT5, ICAM3, PSAP, CSF1, SERPINA1, GZMB, CD14, PSEN1, CTSS, CCL1, C5, LCP1, IL19, TRIM21, RAB31, S100A12, IL1RAPL1, LTF, MDFIC, MAP3K3, IL2RB, LILRA6, IL2RA, TBX21, LAG3, HPGD, IL9R, NLRP1, TNFRSF4, SMAD4, IL7R, PIK3C3, LDHB, SPIB, CCL26, LYN, HSP90AB1, IKBKB, ACKR4, CRP, IL17RE, TRIM6, IL34, TMEM140, IL20, IRAK1, TYK2, TCN2, APOL6, TOLLIP, AGT, TNFSF18, FOS, TMPRSS2, SAMHD1, ULK1, RGMA, PIK3CB, WIPI1, LGALS3, TLR3, CDH1, CSF2RA, MARCKS, IL33R, RIPK2, CX3CR1, IL22RA1, GBP2, CASP5, RAB5C, CXCR6, TLR5, IL10RA, IL25, CASP10, ITK, TYROBP, CASP1, IFNG, PIK3CA, RBPJ, OASL, LANCL1, BCR, CD86, IL3RA, ATP6AP2, TXK, HAMP, CXCL2, IL17RD, RELA, CTSA, ICOS, CCL24, NT5E, VEGFA, ALOX5, NEO1, CD163, CD28, IFI6, CXCL13, TLR2, RSAD2, SELENOS, PRCP, TLR6, RIPK1, CD69, CAP1, PANX1, XBP1, ULK2, CCL13, CPA3, ITGAX, APBB1IP, SEM1, CR1, LCK, IL2, CD209, LRRK2, TRIM5, PRDM1, CXCR2, CD4, IL6R, DNAJA2, MAVS, MAPK1, EIF3F, STAT6, TANK, MIF, NCF4, ATG3, BATF, CCL14, CREBBP, MCL1, ATF2, RNF31, MAPKAPK2, IFNW1, TRIM56, GUSB, IL32, LILRB2, CRK, PLG, IL17A, IL31RA, C5AR1, ZBP1, TRAF3, ANPEP, BDKRB1, IL16, PDCD1, SMAD3, CUL1, IRF3, IL10, BNIP3, CXCR4, TXNIP, TNFRSF10B, BCL2, IL12A, LTB, ALOX12, CCL22, ATP6V0D1, NGLY1, MAPK9, CD40LG, AKT1, IL10RB, ALPK1, NAMPT, IL15, TGFBR2, IFNGR2, ITGB2, VAMP3, MGAM, LTA4H, CCR7, TLR7, PECAM1, CXCL8, CXCL10, KPNB1, SP1, CD59, NFATC2, MYD88, CSF1R, PIK3CG, IL36A, DERL1, CXCR5, CXCR1, ENTPD1, PTPRC, MS4A2, KLRB1, CCL20, IL2RG, IL6, GBP1, IL4R, IDO1, ACSL1, FURIN, PSTPIP1, BST2, XCR1, NPC2, TPP1, SUGT1, OSM, PGK1, ELANE, CCL17, PXN, GNLY, PLCG2, SIGLEC5, STAT1, TNFSF13B, NFKB2, CSF2, IFNAR2, CCL18, CCR5, CCL28, TLN1, ATG4A, TBK1, CCL5, AHR, TNFRSF18, ETS1, EIF2AK3, RACK1, REL, NCF2, IFI44, IL17B, STAT5B, ADAR, RIPK3, RPS6KA3, ITGB7, CASP8, GBA1, FGR, ATG7, GPX7, MRC1, CD3E, MAPK13, CD6, MS4A1, IL5RA, LCP2, SELL, FCGRT, TNFSF4, CXCL12, RELB, IFNA8, IL33, VWF, JAK1, SSR1, CD44, CXCL14, CD79B, CYSTM1, TNFRSF1A, PLAU, SOCS3, MME, IL36RN, FAS, BCL2L1, IL26, PRKCD, TIGIT, MRPS7, ATG10, CCR10, PNOC, SELE, TIFA, AIF1, IFI16, KDM6B, ADGRG3, CBL, ITGAM, CXCL9, HAVCR2, MAFB, XAF1, MLKL, PIK3R3, NLRC5, AP1G1, C3AR1, CD38, ACSL4, FBXO6, CXCL17, STAT3, ITPR3, NRAS, CBFB, CCL23, TIMP2, SORT1, CSF3R, IL5, IFIH1, ALAS1, IRF9, IL18BP, APEX1, CD3D, TGFB3, MAP2K2, CTSW, THBS1, FCGR2A, ATG12, IL36G, HDC, LEF1, TRAF6, IL1RN, ACE, TGFB1, CCR1, IL38, IL22RA2, CARD11, LAMP3, PLAT, IFI35, TBXAS1, IRF7, CDK4, CCL7, LIMK2, IL7, CBLB, RAC2, TBP, CCL2, MAP1LC3A, FPR1, NOTCH1, PELI1, MAPK14, HK3, CARD16, CD1E, CD79A, CD36, IL11RA, CD2, MAF, CCR9, GCA, GATA3, EOMES, LTBR, ALPL, MT2A, LIF, MYC, DDAH2, CD244, KRAS, CCL16, IL36B, UBE2L6, PSMB9, TNFSF10, ICOSLG, PRKCA, IL27RA, IL17C, RPS6KB1, SIRPA, VSIR, SLC2A3, JUN, EIF2AK2, CD8A, IFNB1, STAT4, P2RX7, STAT2, CXCL11, OAS2, IL11, IL31, IL13, IFI27, PTGER4, KLRK1, CD274, RNASEL, SLC11A1, CYP2E1, PTGER2, TNFSF9, IFNA2, CD3G, AKT2, ATF6, TNFRSF25, CHUK, MAP2K3, PTGS2, IL12B, NTNG2, DDOST, HSP90B1, IL18R1, FOXO1, LILRA3, TLR1, HPRT1, IFITM2, FASLG, IL24, LITAF, IL6ST, PIK3CD, ATF4, FPR2, DYSF, NCR3, C1QBP, CCR6, RB1CC1, IL22, TCIRG1, RASGRP4, BECN1, IL13RA1, NLRP3, IKBKE, IL23A, NCR1, IL23R, PYCARD, GLA, ATM, VRK3, NRDE2, AKT3, ADORA2A, TRIM22, NFATC4, CD22, IL17RA, IRF1, RNF135, NAE1, RHOG, TRIM33, CEBPB, NFE2L2, BLK, SOCS1, DNAJC10, IKBKG, CCL8, HLX, AIM2, IL21R, IL18RAP, PIK3R4, PARP9, CD80, NFATC3, NDUFS8, KIR2DL3, IL37, GZMH, VCAM1, IL21, MAP3K1, UBA52, RPS6KA1, MAP3K8, IFNA5, STING1, TAP1, FYN, CX3CL1, EGLN1, MAP3K7, IFNL4, ATG13, TNFRSF9, PLEKHA1, CTLA4, F5, IGFBP7, HSP90AA1, PTK2B, CASP4, HSD11B1, TRAT1, HERC5, MAP2K7, MKNK1, LAT2, PRKCQ, IL17F, IRAK4, CCL19, CEACAM3, CTSZ, KLRD1, MSRA, HMGB1, TGFB2, IL17RB, NFKB1, MX1, OAS1, CASP3, WAS, DTX3L, MS4A4A, SYK, TLR9, YWHAQ, GADD45B, CCR3, ACOX1, ALOX15, TAB2, GK, CD68, SPI1, RUNX3, NCF1, EVL, CCNC, HMOX1, PPIA, LRG1, CXCL1, GSTM4, UBE2N, SIGIRR, IFNAR1, CXCR3, IFIT3, IRF4, FCAR, IL1B, MEFV, TNF, CD19, NOX1, TCF7, STK11IP, CD27, IL17RC, IFNA6, IL12RB1, IFIT2, NMT1, IL3, CCL11, SH2D1A, CTSG, RIGI, STT3B, PDCD1LG2, ALOX5AP, IL4, KIR2DL1, CSF2RB, PLCG1, CD276, BCL3, CCR2, OAS3, HCK, CD81, TLR8, MARCO, BPI, IL1RAP, PAK1, IL20RB, SOD2, LILRA5, STRAP, IL18, SOD1, NOD2, ARRB2, CCR8, ERN1, TCL1A, ABCF1, GLB1, CD8B, CXCL16, IL12RB2, IL1R2, ACSL3, IL15RA, CCRL2, GNS, PLAUR, RAF1, MVP, APOBEC3G, GAB2, RBCK1, THOP1, JAML, CCL21, TLR4, IL1R1, CD70, SP100, NKG7, IL13RA2, PARP1, IL20RA, IFNLR1, PTPN4, GUCY1A1, CCL15, ZAP70, PIK3R6, ACKR3, PLEK, FCRL4, APP, IFITM1, PRF1, EBI3, CCR4, HCST, IL17D, DIABLO, GBP5, DEFA4, PSMB8, TRIM25, CD247, TAP2, RNF114, ITGAE, PFKFB3, PRKCSH, BDKRB2, CCL25, GSK3B, MAP2K4, OAZ1, GBP4, STAT5A, DDX5, NOS2, JUNB, CXCL3, IFNL1, IL9, TAB1, PELI2, DHX58, PIK3R5, PTPN6, IL1A, CFLAR, MAP3K5, ATP6V1B2, NFATC1, NEU1, CXCL5, GZMA, ITGAL, IL36R, EPHX2, CD84, CSF3, BCL6, IFITM3, CGAS, LCN2, JAK2, IRAK3, TRAM1

Column: jci-133-173715-s155.xlsx-TcGSA-GENE_MEMBERSHIP-Unnamed_2
Caption: Supporting data values
Genes (112): TAB1, IFNA8, PLCG2, MAP3K7, NLRP3, ZBP1, IFNA2, NOD2, CD8B, TAB2, SYK, CTSL, RNF135, APOBEC3G, PSMB10, TMPRSS2, SP1, IKBKG, IFNA14, ISG15, TLR8, IL17F, SMAD3, IFNGR2, PDCD1, TLR2, CASP1, PRKCSH, FURIN, IFNAR1, AP1M1, TRAF6, STAT1, SMAD4, AKT1, STAT2, STING1, IRF3, UBE2N, CXCR4, FYN, IRAK1, CD79A, IL1R1, CD4, IFNA5, HCK, TYK2, YWHAQ, PARP9, RIPK2, TRIM25, TBK1, MAVS, PIK3C3, IFIH1, RIPK1, HSP90AB1, DDOST, IFNA1, CHUK, IFNAR2, AKT3, KPNB1, BST2, NFKB1, BCL2L1, CD28, PYCARD, PSMB8, JAK1, IRF7, CCR5, CD79B, SEM1, AP1G1, DDX5, TRAF3, IL6R, RIPK3, IFNB1, TGFB1, PARP1, TLR1, AP1S2, IFNA10, PTPN6, PPIA, IFNA6, TLR9, RELA, GSK3B, NFE2L2, IL17RC, EIF2AK2, PSMB9, BECN1, UBA52, TLR7, IKBKB, JAK3, HSP90AA1, IL17RA, LCK, AKT2, CREBBP, IKBKE, CD247, PIK3R4, VEGFA, JAK2, IL17A

Column: jci-133-173715-s155.xlsx-TcGSA-GENE_MEMBERSHIP-Unnamed_7
Caption: Supporting data values
Genes (53): TAB2, IL17F, UBA52, IKBKB, IFNA1, IL17RA, TLR7, IRAK1, STAT1, CREBBP, IRF7, TLR1, UBE2N, TRAF3, IKBKG, TAB1, HSP90AB1, TLR8, IFNA10, IFNA2, IFNA6, CHUK, IKBKE, MAVS, BECN1, NOD2, IFNAR1, STAT2, IL17RC, ISG15, IFIH1, PIK3R4, IL17A, RIPK2, TLR2, IFNA8, IFNA5, TBK1, JAK1, PIK3C3, IFNAR2, MAP3K7, TRIM25, IFNA14, TYK2, RNF135, TRAF6, IFNB1, HSP90AA1, PTPN6, STING1, IRF3, NLRP3

Column: jci-133-173715-s155.xlsx-TcGSA-GENE_MEMBERSHIP-Unnamed_17
Caption: Supporting data values
Genes (46): IFITM3, OAS2, STAT2, IFNA10, IRF4, IRF7, TYK2, JAK1, IFNA2, IFI6, IRF9, IFI27, ADAR, MX1, SOCS1, IFNA1, IFNAR2, IFNA14, PTPN6, KPNB1, IFI35, SOCS3, PSMB8, ISG15, STAT1, RSAD2, IFNA6, IFNB1, IFNA8, IRF3, GBP2, OASL, IFNA5, BST2, IFNAR1, OAS1, RNASEL, IFIT1, XAF1, OAS3, IRF1, IFIT2, IFITM1, IFIT3, IFITM2, SAMHD1

Column: jci-133-173715-s155.xlsx-TcGSA-GENE_MEMBERSHIP-Unnamed_22
Caption: Supporting data values
Genes (31): IRF3, MT2A, IFNGR2, IFNG, SOCS3, TRIM21, JAK1, GBP5, OAS1, OAS2, VCAM1, GBP4, IRF1, TRIM6, IRF7, IRF4, OAS3, TRIM22, SP100, PRKCD, JAK2, IRF9, STAT1, CD44, PTPN6, OASL, TRIM5, SOCS1, TRIM25, GBP2, GBP1

Column: jci-133-173715-s155.xlsx-TcGSA-GENE_MEMBERSHIP-Unnamed_27
Caption: Supporting data values
Genes (306): IL36RN, CCL11, MYD88, IL2, IL17RC, CCL20, IL7R, TNFSF9, RELA, IFITM1, IFIT3, TAB2, IL18R1, IL36A, IL20, PSMB8, MCL1, IFNL1, ALOX15, TAB1, IL25, IL4R, IRF7, HMOX1, PLCG2, PSMB9, CSF3, IL12B, IFNLR1, IFI6, CCL22, TRIM22, RELB, PELI1, IL1RAPL1, TNFRSF1A, IL10RB, LIF, CCR2, IFIT2, OAS3, MAPK9, SEM1, CD36, CD86, MIF, JAK1, IL17RB, TNFRSF4, IL34, ITGAM, MAP3K7, IL37, HSP90B1, IL10, LTBR, IL22RA1, AKT1, IL33R, GBP1, EBI3, TGFB1, IL13RA2, AKT2, CCR1, CD4, IL17RA, CCL3L1, IRF4, IL13, VEGFA, CSF2RB, IFNAR1, IL17RE, CUL1, STAT3, IL2RG, SYK, STAT5B, RNASEL, CASP8, IL4, CSF1, IL1B, IL13RA1, CD27, AKT3, SMAD3, LCK, CSF1R, IL7, TRAF2, IL1RAP, IRAK1, CCL19, JAK2, IL22, GAB2, XAF1, HERC5, MAP2K3, IRAK4, IL6ST, IL15, CHUK, CSF2RA, TOLLIP, UBE2L6, MAPKAPK2, SAMHD1, MAPK1, IL26, UBA52, IL6R, PLCG1, CCR5, IFITM2, CASP3, RPS6KA1, EIF2AK2, IL18RAP, CBL, IRF9, IFNA14, PRKCD, NOD2, IL12RB2, MAPK14, IFIT1, PIK3CD, IFNA10, MAP2K7, IL36R, PTGS2, IFI27, BST2, IL23R, SOD2, MX1, MT2A, IL33, PSMB10, TRIM25, GBP5, LYN, TNFSF4, IL6, IKBKB, STAT5A, TNFRSF25, CD40LG, SIGIRR, NOS2, CD80, JAK3, CXCL2, IL27RA, CD70, CCL5, NRAS, PELI2, GBP2, IL2RA, IFNG, SP100, IRAK3, IL1RN, IL11RA, IL18, FASLG, IL24, TNFRSF18, ITGAX, IL1R2, MAP3K3, IL20RB, IFNA6, IL2RB, IKBKG, TNFSF18, IL21R, HCK, MAPK8, IFNAR2, IL17A, PPIA, PTPN4, IL12A, FYN, TBK1, CRK, CXCL10, IL20RA, IL10RA, S100A12, HMGB1, SOD1, GATA3, APP, STAT4, ALPK1, IL9R, IL19, STAT6, TNFSF13B, ATF2, CASP1, BATF, KPNB1, TNF, IL27, IL12RB1, SOCS3, RPS6KA3, TRIM21, CXCL8, IL3RA, PIK3CA, LCN2, BCL2L1, FOXO1, OAS2, VRK3, IL11, PTPN6, TYK2, PIK3R3, OASL, IFNGR2, TRAF3, MYC, NFKB2, FOS, IL5, TRIM6, NFKB1, CXCL1, TRAF6, CSF3R, IFNB1, STAT1, LTB, IFI35, RIPK2, CCL2, HSP90AA1, STAT2, OAS1, IFNA1, IL1R1, SOCS1, IL9, CD44, JUNB, IL18BP, IFNA2, FPR1, ADAR, RSAD2, IL22RA2, IRF1, VCAM1, UBE2N, OSM, CTSG, IL17C, IL15RA, NLRC5, IFITM3, ALOX5, TRIM5, HAVCR2, IFNA5, IL5RA, CSF2, PIK3CG, IL16, IL32, GBP4, JUN, CD40, IL1A, ITGB2, IFNA8, TNFRSF17, BCL2, ISG15, IL17F, TIFA, MAP3K8, KRAS, PTK2B, IL31, IL36B, IRF3, TNFRSF9, IL36G, IL38, IL3, IL31RA, IL21, PIK3CB, LCP1, BCL6, IL23A, MAP2K4

Column: jci-133-173715-s155.xlsx-TcGSA-GENE_MEMBERSHIP-Unnamed_32
Caption: Supporting data values
Genes (19): UBE2L6, UBA52, ATG7, FBXO6, PSMB10, THOP1, DTX3L, SEM1, UBE2N, CBLB, CUL1, RNF114, HERC5, PSMB9, RBCK1, PSMB8, TRIM21, SOCS1, SOCS3

Column: jci-133-173715-s155.xlsx-TcGSA-GENE_MEMBERSHIP-Unnamed_37
Caption: Supporting data values
Genes (42): RBCK1, UBA52, UBE2L6, DTX3L, TLR2, SOCS3, PIK3C3, TAP2, IKBKB, CTSL, CBLB, UBE2N, NCF4, IKBKG, NCF2, VAMP3, CD14, RNF114, SOCS1, BECN1, PSMB9, SEM1, MRC1, CD36, TLR1, TLR6, CUL1, TLR4, NCF1, PIK3R4, ATG7, THOP1, FBXO6, CTSS, MYD88, HMGB1, PSMB10, PSMB8, CHUK, TRIM21, TAP1, HERC5

Column: jci-133-173715-s155.xlsx-TcGSA-GENE_MEMBERSHIP-Unnamed_42
Caption: Supporting data values
Genes (27): CUL1, RIPK2, CD3E, CD3G, PIK3CA, CD247, MAP3K7, PIK3CB, CD3D, PSMB9, PSMB8, TRAT1, UBE2N, CD4, CARD11, TRAF6, RELA, CHUK, PRKCQ, IKBKB, NFKB1, IKBKG, LCK, TAB2, PSMB10, UBA52, SEM1

Column: jci-133-173715-s155.xlsx-TcGSA-GENE_MEMBERSHIP-Unnamed_47
Caption: Supporting data values
Genes (22): NFKB1, CALM1, RASGRP1, KRAS, CUL1, NRAS, IKBKB, IKBKG, REL, MAP3K7, CHUK, PSMB9, SEM1, PPIA, NFATC2, RELA, NFATC3, NFATC1, CARD11, PSMB10, UBA52, PSMB8

Column: jci-133-173715-s155.xlsx-TcGSA-GENE_MEMBERSHIP-Unnamed_52
Caption: Supporting data values
Genes (10): LCK, CD4, CD3E, PDCD1LG2, CD3D, CD247, CD3G, PDCD1, CD274, PTPN6

Column: jci-133-173715-s155.xlsx-TcGSA-GENE_MEMBERSHIP-Unnamed_57
Caption: Supporting data values
Genes (45): IL1A, CASP5, CASP3, MAPK8, SEM1, CASP1, C1QBP, TNFSF10, CDH1, TNFRSF10B, PELI1, RIPK1, YWHAQ, IL18, TRAF2, CASP8, IRF1, PSMB9, FASLG, KPNB1, HSP90AA1, BCL2, FAS, PRKCD, TLR4, PRKCQ, CD14, IL1B, AKT1, STAT3, UBA52, RIPK3, PSMB10, HMGB1, GZMB, DIABLO, CFLAR, AKT3, MLKL, AKT2, CASP4, MAPK1, PSMB8, BCL2L1, ELANE

Column: jci-133-173715-s155.xlsx-TcGSA-GENE_MEMBERSHIP-Unnamed_62
Caption: Supporting data values
Genes (15): EIF2AK3, ATF6, ATF4, XBP1, ERN1, ATP6V0D1, CCL2, SSR1, CXCL8, TPP1, CEBPB, DDIT3, TLN1, WIPI1, HSP90B1

Column: jci-133-173715-s155.xlsx-TcGSA-GENE_MEMBERSHIP-Unnamed_67
Caption: Supporting data values
Genes (10): TLR9, PIK3CA, MAPK1, NRAS, PIK3C3, KRAS, AKT2, GAB2, PIK3R4, PIK3CB

Column: jci-133-173715-s155.xlsx-TcGSA-GENE_MEMBERSHIP-Unnamed_72
Caption: Supporting data values
Genes (15): ACOX1, HPGD, ALOX5, MAPKAPK2, ALOX5AP, ACSL1, EPHX2, PTGS2, ACSL4, LTC4S, ACSL3, ALOX15, ALOX12, LTA4H, TBXAS1

Column: jci-133-173715-s155.xlsx-TcGSA-GENE_MEMBERSHIP-Unnamed_77
Caption: Supporting data values
Genes (70): APP, UBA52, SEM1, IGFBP7, IL33, MAVS, RELA, PARP1, TRAF3, TGFB1, PSMB10, RAB5C, FCGR3B, NFKB2, DDX5, ARRB2, IKBKE, GATA3, GLB1, OS9, THBS1, SELENOS, CD59, CUL1, C3, NTNG2, ALPL, BECN1, TRIM25, SOCS3, CTSZ, UBE2N, TRAF2, F5, FURIN, IFIH1, TRAF6, PSMB9, NLRP3, FBXO6, SMAD3, MAP3K7, MYC, CALM1, TGFBR2, RIPK1, DERL1, RIPK2, NAE1, CREBBP, RAB7A, CSF1, NOD2, TAB1, PSMB8, RNF135, NEU1, NGLY1, IKBKG, CTSA, PRKCSH, HSP90B1, RAB31, SERPINA1, IL6, NFE2L2, PLAUR, SMAD4, DDOST, SP100

Column: jci-133-173715-s155.xlsx-TcGSA-GENE_MEMBERSHIP-Unnamed_82
Caption: Supporting data values
Genes (10): PSMB8, PSMB9, NFE2L2, SEM1, FBXO6, SOCS3, NAE1, PSMB10, CUL1, UBA52
